Paper: PMC11036567
Gene lists read by software from the paper's tables and supplementary files (Rummagene). Names were converted to human gene symbols, whatever the organism studied; row order is not kept.

Column: 13058_2024_1823_MOESM1_ESM.docx-0-ACTA1
Genes (28): EGF EIF2S2 CSNK2A1 FASLG CRKL DNM1 EIF2S1 EGFR ERBB3 DOCK1 CHUK ADCY1 CASP9 ERBB2 CARM1 ESR1 ERBB4 BAD BRAF ADAM17 CRK CA12 EIF2S3 FOXO1 AKT1 CDKN1B EIF2B5 ARRB1

Column: 13058_2024_1823_MOESM1_ESM.docx-0-FOXO3
Genes (28): IL6 IKBKB GRIP1 ITGB1 GH1 GAB1 GRB7 INPPL1 HCK GNAS HGF JUN HRAS IGF1R KRAS GHR IGF1 IKBKG ITGA1 JAK1 IL6R HRG IL6ST HSP90AA1 GRB2 GNB1 MAP2K1 GATA3

Column: 13058_2024_1823_MOESM1_ESM.docx-0-MAP2K2
Genes (28): MAP3K1 MET MKNK2 MAPK8 NFKB1 MAPK3 MKNK1 PIK3CA MAP4K1 PRKCB MAP2K4 PIK3R1 PIK3CG PAK1 PDK2 PPP2CA PRKCA MYC PDGFRA NRAS NGF NGFR MTOR NFKBIA PDPK1 MAPK1 PLCG1 PLCB1

Column: 13058_2024_1823_MOESM1_ESM.docx-0-PTEN
Genes (29): YWHAH RPS6KB1 RAF1 RPS6 RAP1B STAT4 RPS6KA5 STAT5A SHC1 STAT2 RPS6KA1 PTK2 PTK2B PXN SRC TOP2A TGFBR1 STAT6 STAT5B RAP1A RAPGEF1 SOS1 RELA RASA1 STAT3 SRF PTPN11 PTPRR STAT1
